Source: Rummagene, which extracts columns of genes from supplementary tables. Genes are given as human symbols even where the study used another organism, and not in the table's order.

Genes (14): ATF3 ATF5 JUN MYBL1 PPARD REL RELB SMAD1 SMAD3 SMAD4 SP3 STAT1 STAT2 STAT4
Column: IJG2018-3079730.nxml--TF
Caption: 20 nodes that had more than 4 genes, including IL-6, ETS2, TNF, and OPN1MW (**Table 4**)  Network node statisticsIL-6ETS2TNFOPN1MWIFNALSTAT1SMAD1EGR1JUNbIL-1bSTAT3NF-kappa BSTAT2JUNFOSTP53TNFαPTX3PTGS2PPARDKYNUIRF6IL-8CXCL16CLEC4EATF3STAT4SNAI2SNAILSMAD3SLC2A1RELAREC8PINX1NOL3MCM2lLDHAIGFBP3GADD45GG6PDSP3SMAD2RELBIL-5

Genes (12): EGR1 EGR3 FOS IL13 IL5 IL6 JUN MAPK14 RELA SGK1 SMAD2 SRC
Column: IJG2018-3079730.nxml--Genes_regulated_by_transcription_factors

Genes (37): ATF3 CLEC4E CXCL16 EGR1 ETS2 FOS G6PD GADD45G IGFBP3 IL5 IL6 IRF6 JUN KYNU MCM2 NOL3 OPN1MW PINX1 PPARD PTGS2 PTX3 REC8 RELA RELB SLC2A1 SMAD1 SMAD2 SMAD3 SNAI1 SNAI2 SP3 STAT1 STAT2 STAT3 STAT4 TNF TP53
Column: IJG2018-3079730.nxml--Gene

Paper: PMC5872665
